Paper: PMC7027375
Gene lists read by software from the paper's tables and supplementary files (Rummagene). Names were converted to human gene symbols, whatever the organism studied; row order is not kept.

Column: fimmu-11-00179.nxml--Unnamed_0
Caption: (Figure 2B), while the interaction with pArg3 resembles that observed in pGR-B2705-B (Figure 2C). **Table 2**  Comparison of pGR conformations in the B2705 and B2709 subtypesp1 & p2p3p4p5p6p7p8p9
Genes (4): EXOSC10, EXOSC2, EXOSC8, EXOSC9
